Paper: PMC11153041
Source: Rummagene, which extracts columns of genes from supplementary tables. Genes are given as human symbols even where the study used another organism, and not in the table's order.

Column: 41380_2023_Article_2348.nxml--Target
Genes (7): ACAT1 ACAT2 GAPDH HMGCR DHCR7 ABCA1 DHCR24

Column: 41380_2023_2348_MOESM6_ESM.csv--ENSEMBL; 41380_2023_2348_MOESM6_ESM.csv--SYMBOL
Genes (120): HK3 HMGCS1 IDI1 LRRC1 SIGLEC8 LIFR PPP1R16B STMN2 UAP1L1 HMGCR VWF TMEM158 S100A6 LOX SLPI C3 DHCR7 NPY LMCD1 SLC29A2 ANXA8 LDLR COBLL1 CAVIN3 FPR3 C19orf12 SYNPO2 PCDH7 LAMB1 MVK GAS1 AHNAK2 IFIH1 AMOTL2 DHCR24 LTBP2 CREB3L1 SERPINE2 TREX1 LRRN4 MVD CPED1 SLC5A12 DOCK3 CES1 ADGRE1 EFEMP1 ZNF350 CYTL1 PDLIM1 SORL1 ATP7B HPCAL4 LILRB5 SEMA6A GPD1 FFAR4 FBP1 MEST C11orf21 LUM EDIL3 ZNF680 CHI3L1 CNN3 TM4SF19 ITGB7 LAMA2 C1S DCN IRX2 MSMO1 FBN2 TMEM98 BAMBI CALD1 DKK1 GPR68 IRAK3 PLXNC1 FBXO2 MYBPH LY9 DLX3 NNMT WIPF3 CDH3 AFP RAB11FIP4 TYMP COL4A5 TYRP1 F2RL1 JAKMIP2 KCNN4 ABCB9 LAMC2 IRF5 FRZB CIART MMP7 RET NPNT IGFBP3 LILRB4 BDH1 CSPG4 TMEM88 HOXB3 ADGRE2 EMILIN1 BDKRB1 PLS3 TFPI2 PLD4 CX3CR1 FAIM AQP1 PLEKHF1 TM4SF1

Column: 41380_2023_2348_MOESM7_ESM.csv--ENSEMBL; 41380_2023_2348_MOESM7_ESM.csv--SYMBOL
Genes (54): NPY KCNN4 FRZB SLPI DKK1 LILRB4 EFEMP1 GAS1 IGFBP3 COL4A5 LAMC2 NPNT S100A6 SERPINE2 GPR68 AFP FPR3 RET CDH3 LY9 EMILIN1 ITGB7 ADGRE2 TMEM98 LUM F2RL1 FFAR4 LTBP2 ADGRE1 LDLR CYTL1 CHI3L1 AQP1 FBN2 DCN BDKRB1 EDIL3 CSPG4 CX3CR1 SLC29A2 LIFR PCDH7 SLC5A12 MMP7 TMEM88 SORL1 C3 VWF PPP1R16B LOX LAMB1 TFPI2 LAMA2 SEMA6A
